Paper: PMC10632345
Gene lists read by software from the paper's tables and supplementary files (Rummagene). Names were converted to human gene symbols, whatever the organism studied; row order is not kept.

Column: 12672_2023_Article_817.nxml--Gene_name
Caption: First-Strand cDNA Synthesis Kit from the Servicebio company for reverse transcription reaction in the S**1**  Quantitative real-time PCR primers of four hub genesADGRG2CPDCTHRC1LRTM2GAPDH
Genes (5): GAPDH, CTHRC1, ADGRG2, LRTM2, CPD
